Paper: PMC5253696
Gene lists read by software from the paper's tables and supplementary files (Rummagene). Names were converted to human gene symbols, whatever the organism studied; row order is not kept.

Column: ncomms14105-s2.xlsx-TIF_Mascot_result-GeneName
Caption: Supplementary Data 1Complete list of core matrisome and matrisome-associated proteins detected by mass spectrometry. The Excel table provides the Mascot results and the molar % (emPAI score/total emPAI score) for identified proteins at 1% FDR. Identified proteins were matched with the human matrisome database (version August 2014; Hynes Lab; Naba A, Ding H, Whittaker CA, Hynes RO. http://matrisomeproject.mit.edu) to retrieve the division and the category. The blue histogram and the values correspond to the molar % calculated for the entire dataset or for the different matrisome categories. Note that this Supplementary Data is displayed in different sheets, the Mascot report results, a combined dataset, and proteins sorted by categories
Genes (499): ABCB8, ABCG1, ACD, ACLY, ACTA2, ACTB, ACTN1, ACTR2, ACTR3, ADAMTSL1, ADGRA3, AEBP1, AHNAK, AHSA1, ALB, ALDH1B1, ANGPTL2, ANKRD26, ANPEP, ANXA5, ANXA6, AP2A1, APC2, APOBEC3C, ARF4, ARID1B, ARMC5, ARPC1B, ARPC3, ARPC4, ARPC5, ARPC5L, ASPH, ATAD3A, ATP2A2, ATP5F1A, ATP5F1B, ATP5PO, ATP6V0A1, B3GALT6, BANF1, BGN, BICD2, BLVRA, CACNA2D1, CAD, CALM1, CALR, CANX, CAPN1, CAPN2, CAPRIN1, CAPZA2, CAPZB, CAV1, CAVIN1, CAVIN3, CBX5, CC2D2B, CCDC80, CCL25, CCN1, CCNB1IP1, CCT2, CCT3, CCT4, CCT6A, CCT7, CCT8, CD109, CD44, CD59, CDC42, CDH13, CDK13, CDKL5, CELSR3, CENPC, CFL1, CHCHD3, CKAP4, CLIC1, CLTC, CLU, CNDP1, CNKSR1, CNOT12, COBLL1, COL11A1, COL12A1, COL15A1, COL16A1, COL18A1, COL1A1, COL1A2, COL2A1, COL3A1, COL4A1, COL4A2, COL5A1, COL5A2, COL6A1, COL6A2, COL6A3, COL7A1, COMT, COPA, COPE, COPG1, CORO1B, CORO1C, COX7A2, CPNE1, CSTB, CTAGE1, CTSB, CTSK, CXCL12, CYB5R1, CYB5R3, CYFIP1, DARS1, DCN, DDOST, DDX3X, DDX5, DEK, DHCR24, DLST, DPT, DPYSL2, DSTN, DYNC1H1, EEF1A1, EEF1E1, EEF1G, EEF2, EFEMP1, EFEMP2, EHD2, EIF2AK2, EIF2S1, EIF3B, EIF3CL, EIF4A2, EIF5A2, ELN, EMILIN1, ERH, ERLIN1, ERLIN2, ESR2, ESYT1, FASN, FAU, FBLN1, FBLN2, FBN1, FBN2, FGF2, FLNA, FLNC, FLOT1, FLOT2, FN1, FREM1, FRMPD1, FSCN1, FUT8, GANAB, GAPDH, GCNT1, GEMIN4, GFPT1, GLIPR2, GNAI2, GPX1, GREM1, GRHL2, GSDME, GSN, GSTO1, H1-2, H1-5, H2AC1, H2AC4, H2BC14, H3-3A, H4C1, HADHB, HBA1, HBB, HERC1, HLA-B, HMCN1, HMGB1, HNRNPC, HNRNPDL, HNRNPH1, HNRNPH3, HNRNPL, HNRNPM, HNRNPU, HP1BP3, HSP90AA1, HSP90AB1, HSP90B1, HSPA1L, HSPA5, HSPA8, HSPA9, HSPB1, HSPB6, HSPG2, HTRA1, IARS1, IDH2, IGF2, ILK, IMMT, INF2, IPO5, IQGAP1, ITGA11, ITGB1, ITIH2, KDM2A, KHSRP, KIF5B, KLHL14, KLHL2, KRT1, KRT10, KRT19, KRT6B, KRT77, LAMA4, LAMB1, LAMB2, LAMC1, LAMTOR3, LBR, LBX2, LCT, LDHA, LGALS1, LGALS3, LGALS8, LIMA1, LMNA, LMNB1, LMO7, LOX, LOXL1, LOXL2, LOXL4, LRP1, LRRC15, LRRC39, LRRC41, LRRC59, LSAMP, LTBP1, LTBP2, LUM, MACROH2A1, MAP1A, MBOAT7, MCTP2, MFAP2, MFAP4, MGST1, MGST3, MIF, MINK1, MME, MMP14, MOXD1, MRPS18A, MTCH2, MTHFD1, MVP, MXRA5, MYADM, MYH10, MYH14, MYH9, MYL12A, MYL6, MYL9, MYO1B, MYO1C, MYOF, N4BP1, NDUFA5, NDUFB1, NEK6, NID2, NKTR, NNMT, NONO, NT5E, NTM, NUCLEOLIN, OSBPL6, P3H1, P4HA2, P4HB, PABPC1, PARP4, PCBP2, PCDHB10, PCK2, PDHA1, PDIA3, PFN1, PFN2, PGAM2, PGRMC1, PHGDH, PIEZO1, PKM, PLEC, PLOD1, PPIA, PPIB, PPP1CC, PRAF2, PRDX1, PRDX5, PRDX6, PRELP, PRKDC, PRPS2, PRR36, PRSS23, PSMC1, PSMC3, PXDN, RAB35, RAB7A, RAC3, RACK1, RALY, RAN, RAP1A, RARS1, RBM34, RDX, RECK, RHOC, RIBC1, RITA1, RNH1, RO60, ROCK2, RPL10, RPL10A, RPL11, RPL12, RPL13, RPL13A, RPL14, RPL15, RPL17, RPL18, RPL18A, RPL21, RPL22, RPL23, RPL23A, RPL24, RPL26L1, RPL27, RPL27A, RPL28, RPL3, RPL30, RPL31, RPL34, RPL35, RPL36, RPL38, RPL4, RPL5, RPL6, RPL7, RPL7A, RPL8, RPL9, RPLP0, RPLP1, RPLP2, RPN1, RPN2, RPS10, RPS11, RPS13, RPS14, RPS15A, RPS16, RPS18, RPS19, RPS2, RPS20, RPS24, RPS25, RPS26, RPS29, RPS3, RPS3A, RPS4X, RPS5, RPS6, RPS7, RPS8, RPS9, RPSA, RRAS, RRBP1, S100A13, S100A6, SAR1A, SDCBP, SEC11A, SEC22B, SEC31A, SEPTIN14, SERPINH1, SFXN3, SHB, SLC17A9, SLC25A1, SLC25A3, SLC25A5, SLC25A6, SLC30A3, SLC44A4, SND1, SNX6, SPEN, SRM, SRSF1, SRSF3, SRSF8, STAT1, STAT2, STOM, STOML2, SUB1, SURF1, SURF4, SYNCRIP, TARS1, TCIRG1, TCP1, TEFM, TGFBI, TGM2, THBS1, THBS2, THSD4, THY1, TLN1, TLR5, TLR6, TMEM43, TMOD3, TNC, TPM1, TPM2, TPM3, TPM4, TTN, TUBA1A, TUBA1B, TUBB, TUBB2A, TUBB2B, TUBB4B, TUBB6, TUT4, TWNK, U2AF1, UBA1, UBA52, UGDH, VCAN, VDAC1, VDAC2, VDAC3, VIM, VKORC1, VPS35, VTN, XRCC5, YWHAQ, YWHAZ, ZNF614

Column: ncomms14105-s2.xlsx-CAF1_Mascot_result-GeneName
Genes (235): AADAT, ACTA2, ACTB, ACTBL2, ACTG1, ACTR3, ADAMTSL1, ADAMTSL4, AHSG, ALB, ALPL, ANKRD31, ANPEP, ANXA2, APOA1, APOC3, ARID4B, ASB16, ATP6V0A1, ATP6V1E1, BGN, BRPF1, C1QTNF3, CACNA2D1, CALML5, CAV1, CAVIN1, CCDC80, CCKAR, CCN1, CCNB1IP1, CD44, CD59, CKAP4, CLEC3B, CNTRL, COL12A1, COL14A1, COL16A1, COL1A1, COL1A2, COL24A1, COL2A1, COL3A1, COL5A1, COL5A2, COL6A1, COL6A2, COL6A3, CSRP1, CTHRC1, DCD, DCN, DEFA1, DPT, EEF1A1, EFEMP2, ELN, EMILIN1, FAU, FBLN1, FBLN2, FBN1, FBN2, FGA, FGL2, FKBP15, FLNA, FLOT1, FLOT2, FN1, FNBP1, GAS2L1, GNAI2, GREM1, GREM2, GSN, H1-2, H1-5, H2AC1, H2AC7, H2AZ2, H2BC3, H3-3A, H3C1, H3C15, H4C1, HBA1, HBG1, HHIPL2, HNRNPC, HPR, HRNR, HSP90AA1, HSP90AB1, HSPG2, HTRA1, IGF2, IGF2R, IGFBP4, IGFBP5, KANK2, KDM2A, KRT1, KRT10, KRT14, KRT16, KRT2, KRT5, KRT6A, KRT74, KRT77, KRT9, L1CAM, LGALS1, LMNA, LOXL1, LTBP1, LTBP2, LUM, MACROH2A1, MFAP2, MIB2, MLPH, MOXD1, MVP, MXRA5, MYADM, MYH10, MYH14, MYH7B, MYH9, MYL12B, MYL6, MYL9, MYO1C, NACA2, NID2, NPM1, NT5E, NTM, NUCLEOLIN, NUDT22, PLEC, PLPP3, PRNP, PRSS1, PSPC1, QSOX1, RECK, RPL10, RPL10A, RPL11, RPL12, RPL13, RPL14, RPL15, RPL17, RPL18, RPL18A, RPL19, RPL21, RPL23, RPL23A, RPL24, RPL26, RPL27, RPL27A, RPL3, RPL31, RPL32, RPL35, RPL36A, RPL4, RPL6, RPL7A, RPL8, RPL9, RPLP1, RPLP2, RPS10, RPS11, RPS13, RPS14, RPS15, RPS16, RPS18, RPS2, RPS23, RPS24, RPS25, RPS26, RPS27A, RPS29, RPS3, RPS3A, RPS4X, RPS7, RPS8, RPS9, S100A7, S100A9, SAA2, SARS2, SERPINA1, SERPINH1, SFRP1, SNRPD1, SPON1, STOM, SULF1, TFPI2, TGFBI, TGM2, THBS1, THSD4, THY1, TIMP3, TNC, TPM1, TPM2, TPM4, TUBA1B, TUBA8, TUBB, TUBB4B, TXNRD1, UBA1, UBR4, VCAN, VIM, VTN, WNT5A, ZFHX4, ZNF438

Column: ncomms14105-s2.xlsx-CAF2_Mascot_result-GeneName
Genes (262): ACTA2, ACTB, ACTBL2, ACTG1, AHSG, ALB, ANPEP, ANXA2, ANXA5, ANXA6, APOC3, ARF4, ARHGAP32, ATP5F1A, ATP5F1B, ATP5PO, ATP6V1E1, BANF1, BASP1, BGN, CACNA2D1, CALR, CANX, CAV1, CAVIN1, CAVIN3, CCDC80, CCN1, CCNB1IP1, CD109, CD44, CD55, CD59, CDK5RAP2, CEP350, CFL2, CHCHD3, CKAP4, CLTC, COL12A1, COL16A1, COL1A1, COL1A2, COL3A1, COL5A1, COL5A2, COL6A1, COL6A2, COL6A3, COX4I1, COX5A, COX6B1, COX6C, CROCC, CTSB, CYB5R3, DCN, DDOST, DPT, EFEMP1, EFEMP2, ELN, EMILIN1, ESCO2, FAU, FBLN1, FBLN2, FBN1, FBN2, FECH, FGF5, FGG, FKRP, FLNA, FLOT1, FLOT2, FN1, FUS, GAPDH, GDF15, GNAI2, GNB4, GREM1, GSN, H1-2, H1-5, H2AC21, H2AC6, H2AZ2, H2BC3, H2BC5, H3-3A, H4C1, HADHA, HBA1, HBB, HHIPL2, HMCN1, HNRNPK, HNRNPU, HSP90B1, HSPA2, HSPA5, HSPG2, HTRA1, IGF2, IGFBP5, IMMT, ITIH2, KCNK10, KDM2A, KIF7, KRT1, KRT10, KRT14, KRT2, KRT5, KRT77, KRT9, LAMA4, LDHA, LGALS1, LIPK, LMNA, LMNB1, LOXL2, LTBP1, LTBP2, MACROH2A1, MCCC1, MDK, MEFV, MFAP2, MFAP5, MT-CO2, MT1G, MVP, MXRA5, MYADM, MYH10, MYH9, MYL12B, MYL6, MYL9, MYO1C, NEK10, NID2, NPM1, NSD2, NT5E, PCBP2, PCOLCE, PEA15, PFN1, PGRMC2, PHB2, PKM, PLEC, PPIA, PRNP, PRSS23, RAB10, RAC1, RAN, RECK, RGS14, RHOA, RNH1, RPL10, RPL10A, RPL11, RPL12, RPL13, RPL13A, RPL14, RPL15, RPL17, RPL18, RPL18A, RPL21, RPL23, RPL23A, RPL24, RPL27, RPL27A, RPL28, RPL3, RPL30, RPL31, RPL32, RPL35, RPL36A, RPL38, RPL4, RPL6, RPL7, RPL7A, RPL8, RPLP0, RPLP1, RPS10, RPS11, RPS13, RPS14, RPS15, RPS15A, RPS16, RPS18, RPS2, RPS23, RPS24, RPS25, RPS26, RPS27A, RPS29, RPS3, RPS3A, RPS4X, RPS6, RPS7, RPS8, RPS9, S100A10, S100A6, SEC11A, SEC22B, SERPINH1, SLC25A1, SLC25A11, SLC25A3, SLC25A6, SLC27A6, SPEN, STOM, SURF1, TBC1D31, TFPI2, TGFBI, TGM2, THBS1, THSD4, THY1, TMEM43, TNC, TNXB, TPM1, TPM2, TPM4, TUBA1B, TUBA8, TUBB, TUBB4B, TUBB6, TXNRD1, UBA1, VCAN, VDAC1, VDAC2, VDAC3, VIM, VTN, WNT5A

Column: ncomms14105-s2.xlsx-Combined_dataset-GeneName
Genes (636): AADAT, ABCB8, ABCG1, ACD, ACLY, ACTA2, ACTB, ACTBL2, ACTG1, ACTN1, ACTR2, ACTR3, ADAMTSL1, ADAMTSL4, ADGRA3, AEBP1, AHNAK, AHSA1, AHSG, ALB, ALDH1B1, ALPL, ANGPTL2, ANKRD26, ANKRD31, ANPEP, ANXA2, ANXA5, ANXA6, AP2A1, APC2, APOA1, APOBEC3C, APOC3, ARF4, ARHGAP32, ARID1B, ARID4B, ARMC5, ARPC1B, ARPC3, ARPC4, ARPC5, ARPC5L, ASB16, ASPH, ATAD3A, ATP2A2, ATP5F1A, ATP5F1B, ATP5PO, ATP6V0A1, ATP6V1E1, B3GALT6, BANF1, BASP1, BGN, BICD2, BLVRA, BRPF1, C1QTNF3, CACNA2D1, CAD, CALM1, CALML5, CALR, CANX, CAPN1, CAPN2, CAPRIN1, CAPZA2, CAPZB, CAV1, CAVIN1, CAVIN3, CBX5, CC2D2B, CCDC80, CCKAR, CCL25, CCN1, CCNB1IP1, CCT2, CCT3, CCT4, CCT6A, CCT7, CCT8, CD109, CD44, CD55, CD59, CDC42, CDH13, CDK13, CDK5RAP2, CDKL5, CELSR3, CENPC, CEP350, CFL1, CFL2, CHCHD3, CKAP4, CLEC3B, CLIC1, CLTC, CLU, CNDP1, CNKSR1, CNOT12, CNTRL, COBLL1, COL11A1, COL12A1, COL14A1, COL15A1, COL16A1, COL18A1, COL1A1, COL1A2, COL24A1, COL2A1, COL3A1, COL4A1, COL4A2, COL5A1, COL5A2, COL6A1, COL6A2, COL6A3, COL7A1, COMT, COPA, COPE, COPG1, CORO1B, CORO1C, COX4I1, COX5A, COX6B1, COX6C, COX7A2, CPNE1, CROCC, CSRP1, CSTB, CTAGE1, CTHRC1, CTSB, CTSK, CXCL12, CYB5R1, CYB5R3, CYFIP1, DARS1, DCD, DCN, DDOST, DDX3X, DDX5, DEFA1, DEK, DHCR24, DLST, DPT, DPYSL2, DSTN, DYNC1H1, EEF1A1, EEF1E1, EEF1G, EEF2, EFEMP1, EFEMP2, EHD2, EIF2AK2, EIF2S1, EIF3B, EIF3CL, EIF4A2, EIF5A2, ELN, EMILIN1, ERH, ERLIN1, ERLIN2, ESCO2, ESR2, ESYT1, FASN, FAU, FBLN1, FBLN2, FBN1, FBN2, FECH, FGA, FGF2, FGF5, FGG, FGL2, FKBP15, FKRP, FLNA, FLNC, FLOT1, FLOT2, FN1, FNBP1, FREM1, FRMPD1, FSCN1, FUS, FUT8, GANAB, GAPDH, GAS2L1, GCNT1, GDF15, GEMIN4, GFPT1, GLIPR2, GNAI2, GNB4, GPX1, GREM1, GREM2, GRHL2, GSDME, GSN, GSTO1, H1-2, H1-5, H2AC1, H2AC21, H2AC4, H2AC6, H2AC7, H2AZ2, H2BC14, H2BC3, H2BC5, H3-3A, H3C1, H3C15, H4C1, HADHA, HADHB, HBA1, HBB, HBG1, HERC1, HHIPL2, HLA-B, HMCN1, HMGB1, HNRNPC, HNRNPDL, HNRNPH1, HNRNPH3, HNRNPK, HNRNPL, HNRNPM, HNRNPU, HP1BP3, HPR, HRNR, HSP90AA1, HSP90AB1, HSP90B1, HSPA1L, HSPA2, HSPA5, HSPA8, HSPA9, HSPB1, HSPB6, HSPG2, HTRA1, IARS1, IDH2, IGF2, IGF2R, IGFBP4, IGFBP5, ILK, IMMT, INF2, IPO5, IQGAP1, ITGA11, ITGB1, ITIH2, KANK2, KCNK10, KDM2A, KHSRP, KIF5B, KIF7, KLHL14, KLHL2, KRT1, KRT10, KRT14, KRT16, KRT19, KRT2, KRT5, KRT6A, KRT6B, KRT74, KRT77, KRT9, L1CAM, LAMA4, LAMB1, LAMB2, LAMC1, LAMTOR3, LBR, LBX2, LCT, LDHA, LGALS1, LGALS3, LGALS8, LIMA1, LIPK, LMNA, LMNB1, LMO7, LOX, LOXL1, LOXL2, LOXL4, LRP1, LRRC15, LRRC39, LRRC41, LRRC59, LSAMP, LTBP1, LTBP2, LUM, MACROH2A1, MAP1A, MBOAT7, MCCC1, MCTP2, MDK, MEFV, MFAP2, MFAP4, MFAP5, MGST1, MGST3, MIB2, MIF, MINK1, MLPH, MME, MMP14, MOXD1, MRPS18A, MT-CO2, MT1G, MTCH2, MTHFD1, MVP, MXRA5, MYADM, MYH10, MYH14, MYH7B, MYH9, MYL12A, MYL12B, MYL6, MYL9, MYO1B, MYO1C, MYOF, N4BP1, NACA2, NDUFA5, NDUFB1, NEK10, NEK6, NID2, NKTR, NNMT, NONO, NPM1, NSD2, NT5E, NTM, NUCLEOLIN, NUDT22, OSBPL6, P3H1, P4HA2, P4HB, PABPC1, PARP4, PCBP2, PCDHB10, PCK2, PCOLCE, PDHA1, PDIA3, PEA15, PFN1, PFN2, PGAM2, PGRMC1, PGRMC2, PHB2, PHGDH, PIEZO1, PKM, PLEC, PLOD1, PLPP3, PPIA, PPIB, PPP1CC, PRAF2, PRDX1, PRDX5, PRDX6, PRELP, PRKDC, PRNP, PRPS2, PRR36, PRSS1, PRSS23, PSMC1, PSMC3, PSPC1, PXDN, QSOX1, RAB10, RAB35, RAB7A, RAC1, RAC3, RACK1, RALY, RAN, RAP1A, RARS1, RBM34, RDX, RECK, RGS14, RHOA, RHOC, RIBC1, RITA1, RNH1, RO60, ROCK2, RPL10, RPL10A, RPL11, RPL12, RPL13, RPL13A, RPL14, RPL15, RPL17, RPL18, RPL18A, RPL19, RPL21, RPL22, RPL23, RPL23A, RPL24, RPL26, RPL26L1, RPL27, RPL27A, RPL28, RPL3, RPL30, RPL31, RPL32, RPL34, RPL35, RPL36, RPL36A, RPL38, RPL4, RPL5, RPL6, RPL7, RPL7A, RPL8, RPL9, RPLP0, RPLP1, RPLP2, RPN1, RPN2, RPS10, RPS11, RPS13, RPS14, RPS15, RPS15A, RPS16, RPS18, RPS19, RPS2, RPS20, RPS23, RPS24, RPS25, RPS26, RPS27A, RPS29, RPS3, RPS3A, RPS4X, RPS5, RPS6, RPS7, RPS8, RPS9, RPSA, RRAS, RRBP1, S100A10, S100A13, S100A6, S100A7, S100A9, SAA2, SAR1A, SARS2, SDCBP, SEC11A, SEC22B, SEC31A, SEPTIN14, SERPINA1, SERPINH1, SFRP1, SFXN3, SHB, SLC17A9, SLC25A1, SLC25A11, SLC25A3, SLC25A5, SLC25A6, SLC27A6, SLC30A3, SLC44A4, SND1, SNRPD1, SNX6, SPEN, SPON1, SRM, SRSF1, SRSF3, SRSF8, STAT1, STAT2, STOM, STOML2, SUB1, SULF1, SURF1, SURF4, SYNCRIP, TARS1, TBC1D31, TCIRG1, TCP1, TEFM, TFPI2, TGFBI, TGM2, THBS1, THBS2, THSD4, THY1, TIMP3, TLN1, TLR5, TLR6, TMEM43, TMOD3, TNC, TNXB, TPM1, TPM2, TPM3, TPM4, TTN, TUBA1A, TUBA1B, TUBA8, TUBB, TUBB2A, TUBB2B, TUBB4B, TUBB6, TUT4, TWNK, TXNRD1, U2AF1, UBA1, UBA52, UBR4, UGDH, VCAN, VDAC1, VDAC2, VDAC3, VIM, VKORC1, VPS35, VTN, WNT5A, XRCC5, YWHAQ, YWHAZ, ZFHX4, ZNF438, ZNF614

Column: ncomms14105-s2.xlsx-ECM_Glycoproteins-GeneName
Genes (40): AEBP1, CCN1, CTHRC1, DPT, EFEMP1, EFEMP2, ELN, EMILIN1, FBLN1, FBLN2, FBN1, FBN2, FGA, FGG, FGL2, FN1, HMCN1, IGFBP4, IGFBP5, LAMA4, LAMB1, LAMB2, LAMC1, LTBP1, LTBP2, MFAP2, MFAP4, MFAP5, MXRA5, NID2, PCOLCE, PXDN, SPON1, TGFBI, THBS1, THBS2, THSD4, TNC, TNXB, VTN

Column: ncomms14105-s2.xlsx-Collagens-GeneName
Genes (19): COL11A1, COL12A1, COL14A1, COL15A1, COL16A1, COL18A1, COL1A1, COL1A2, COL24A1, COL2A1, COL3A1, COL4A1, COL4A2, COL5A1, COL5A2, COL6A1, COL6A2, COL6A3, COL7A1

Column: ncomms14105-s2.xlsx-ECM_Regulators-GeneName
Genes (21): ADAMTSL1, ADAMTSL4, CD109, CSTB, CTSB, CTSK, HTRA1, ITIH2, LOX, LOXL1, LOXL2, LOXL4, MMP14, P4HA2, PLOD1, PRSS1, SERPINA1, SERPINH1, SULF1, TGM2, TIMP3

Column: ncomms14105-s2.xlsx-ECM_Affiliated_Proteins-GeneName
Genes (10): ANXA2, ANXA5, ANXA6, C1QTNF3, CLEC3B, FREM1, GREM1, LGALS1, LGALS3, LGALS8

Column: ncomms14105-s2.xlsx-Proteoglycans-GeneName
Genes (6): BGN, DCN, HSPG2, LUM, PRELP, VCAN

Column: ncomms14105-s2.xlsx-Secreted_Factors-GeneName
Genes (16): ANGPTL2, CCL25, CXCL12, FGF2, FGF5, GDF15, HRNR, IGF2, MDK, S100A10, S100A13, S100A6, S100A7, S100A9, SFRP1, WNT5A

Column: ncomms14105-s2.xlsx-other_proteins-GeneName
Genes (524): AADAT, ABCB8, ABCG1, ACD, ACLY, ACTA2, ACTB, ACTBL2, ACTG1, ACTN1, ACTR2, ACTR3, ADGRA3, AHNAK, AHSA1, AHSG, ALB, ALDH1B1, ALPL, ANKRD26, ANKRD31, ANPEP, AP2A1, APC2, APOA1, APOBEC3C, APOC3, ARF4, ARHGAP32, ARID1B, ARID4B, ARMC5, ARPC1B, ARPC3, ARPC4, ARPC5, ARPC5L, ASB16, ASPH, ATAD3A, ATP2A2, ATP5F1A, ATP5F1B, ATP5PO, ATP6V0A1, ATP6V1E1, B3GALT6, BANF1, BASP1, BICD2, BLVRA, BRPF1, CACNA2D1, CAD, CALM1, CALML5, CALR, CANX, CAPN1, CAPN2, CAPRIN1, CAPZA2, CAPZB, CAV1, CAVIN1, CAVIN3, CBX5, CC2D2B, CCDC80, CCKAR, CCNB1IP1, CCT2, CCT3, CCT4, CCT6A, CCT7, CCT8, CD44, CD55, CD59, CDC42, CDH13, CDK13, CDK5RAP2, CDKL5, CELSR3, CENPC, CEP350, CFL1, CFL2, CHCHD3, CKAP4, CLIC1, CLTC, CLU, CNDP1, CNKSR1, CNOT12, CNTRL, COBLL1, COMT, COPA, COPE, COPG1, CORO1B, CORO1C, COX4I1, COX5A, COX6B1, COX6C, COX7A2, CPNE1, CROCC, CSRP1, CTAGE1, CYB5R1, CYB5R3, CYFIP1, DARS1, DCD, DDOST, DDX3X, DDX5, DEFA1, DEK, DHCR24, DLST, DPYSL2, DSTN, DYNC1H1, EEF1A1, EEF1E1, EEF1G, EEF2, EHD2, EIF2AK2, EIF2S1, EIF3B, EIF3CL, EIF4A2, EIF5A2, ERH, ERLIN1, ERLIN2, ESCO2, ESR2, ESYT1, FASN, FAU, FECH, FKBP15, FKRP, FLNA, FLNC, FLOT1, FLOT2, FNBP1, FRMPD1, FSCN1, FUS, FUT8, GANAB, GAPDH, GAS2L1, GCNT1, GEMIN4, GFPT1, GLIPR2, GNAI2, GNB4, GPX1, GREM2, GRHL2, GSDME, GSN, GSTO1, H1-2, H1-5, H2AC1, H2AC21, H2AC4, H2AC6, H2AC7, H2AZ2, H2BC14, H2BC3, H2BC5, H3-3A, H3C1, H3C15, H4C1, HADHA, HADHB, HBA1, HBB, HBG1, HERC1, HHIPL2, HLA-B, HMGB1, HNRNPC, HNRNPDL, HNRNPH1, HNRNPH3, HNRNPK, HNRNPL, HNRNPM, HNRNPU, HP1BP3, HPR, HSP90AA1, HSP90AB1, HSP90B1, HSPA1L, HSPA2, HSPA5, HSPA8, HSPA9, HSPB1, HSPB6, IARS1, IDH2, IGF2R, ILK, IMMT, INF2, IPO5, IQGAP1, ITGA11, ITGB1, KANK2, KCNK10, KDM2A, KHSRP, KIF5B, KIF7, KLHL14, KLHL2, KRT1, KRT10, KRT14, KRT16, KRT19, KRT2, KRT5, KRT6A, KRT6B, KRT74, KRT77, KRT9, L1CAM, LAMTOR3, LBR, LBX2, LCT, LDHA, LIMA1, LIPK, LMNA, LMNB1, LMO7, LRP1, LRRC15, LRRC39, LRRC41, LRRC59, LSAMP, MACROH2A1, MAP1A, MBOAT7, MCCC1, MCTP2, MEFV, MGST1, MGST3, MIB2, MIF, MINK1, MLPH, MME, MOXD1, MRPS18A, MT-CO2, MT1G, MTCH2, MTHFD1, MVP, MYADM, MYH10, MYH14, MYH7B, MYH9, MYL12A, MYL12B, MYL6, MYL9, MYO1B, MYO1C, MYOF, N4BP1, NACA2, NDUFA5, NDUFB1, NEK10, NEK6, NKTR, NNMT, NONO, NPM1, NSD2, NT5E, NTM, NUCLEOLIN, NUDT22, OSBPL6, P3H1, P4HB, PABPC1, PARP4, PCBP2, PCDHB10, PCK2, PDHA1, PDIA3, PEA15, PFN1, PFN2, PGAM2, PGRMC1, PGRMC2, PHB2, PHGDH, PIEZO1, PKM, PLEC, PLPP3, PPIA, PPIB, PPP1CC, PRAF2, PRDX1, PRDX5, PRDX6, PRKDC, PRNP, PRPS2, PRR36, PRSS23, PSMC1, PSMC3, PSPC1, QSOX1, RAB10, RAB35, RAB7A, RAC1, RAC3, RACK1, RALY, RAN, RAP1A, RARS1, RBM34, RDX, RECK, RGS14, RHOA, RHOC, RIBC1, RITA1, RNH1, RO60, ROCK2, RPL10, RPL10A, RPL11, RPL12, RPL13, RPL13A, RPL14, RPL15, RPL17, RPL18, RPL18A, RPL19, RPL21, RPL22, RPL23, RPL23A, RPL24, RPL26, RPL26L1, RPL27, RPL27A, RPL28, RPL3, RPL30, RPL31, RPL32, RPL34, RPL35, RPL36, RPL36A, RPL38, RPL4, RPL5, RPL6, RPL7, RPL7A, RPL8, RPL9, RPLP0, RPLP1, RPLP2, RPN1, RPN2, RPS10, RPS11, RPS13, RPS14, RPS15, RPS15A, RPS16, RPS18, RPS19, RPS2, RPS20, RPS23, RPS24, RPS25, RPS26, RPS27A, RPS29, RPS3, RPS3A, RPS4X, RPS5, RPS6, RPS7, RPS8, RPS9, RPSA, RRAS, RRBP1, SAA2, SAR1A, SARS2, SDCBP, SEC11A, SEC22B, SEC31A, SEPTIN14, SFXN3, SHB, SLC17A9, SLC25A1, SLC25A11, SLC25A3, SLC25A5, SLC25A6, SLC27A6, SLC30A3, SLC44A4, SND1, SNRPD1, SNX6, SPEN, SRM, SRSF1, SRSF3, SRSF8, STAT1, STAT2, STOM, STOML2, SUB1, SURF1, SURF4, SYNCRIP, TARS1, TBC1D31, TCIRG1, TCP1, TEFM, TFPI2, THY1, TLN1, TLR5, TLR6, TMEM43, TMOD3, TPM1, TPM2, TPM3, TPM4, TTN, TUBA1A, TUBA1B, TUBA8, TUBB, TUBB2A, TUBB2B, TUBB4B, TUBB6, TUT4, TWNK, TXNRD1, U2AF1, UBA1, UBA52, UBR4, UGDH, VDAC1, VDAC2, VDAC3, VIM, VKORC1, VPS35, XRCC5, YWHAQ, YWHAZ, ZFHX4, ZNF438, ZNF614
